Paper: PMC13646892 (part 2 of 2)
Source: Rummagene, which extracts columns of genes from supplementary tables. Genes are given as human symbols even where the study used another organism, and not in the table's order.

Column: ALL-81-3554-s001.xlsx-Excel_Table_S4-Table_S4_Overlaps_between_DEGs_adj_p-value_0_5_and_logFC_0_58_reported_in_supplementary_tables_S2-3
Genes (159): ABCG1, ACBD3, ADGRB2, AJM1, ANXA3, ARF4, ARFGAP1, ARHGEF10, BAZ2A, BNIP3L, BRI3, C1QTNF12, CALB1, CCNB1IP1, CCNL1, CCSAP, CDR2, CEACAM1, CFAP299, CHURC1-FNTB, CLDND1, CLEC1A, CLEC2B, CLIP3, CLK1, COPS2, CRABP2, CRCT1, CREBRF, DAPK2, DCDC1, DCP2, DERL3, DMBX1, DNAJC25, EIF2A, ELOVL4, ELOVL7, EME1, EMP1, FAM162A, FAM167B, FAM220A, FOXO3, GAN, GCAT, GCKR, GNRH1, GOLGA6L10, GOLT1B, GPAT3, GPCPD1, GUCA1B, HAS3, HES4, HNRNPC, HSPA13, IGFL1, IL36RN, INHA, IZUMO4, JMJD7-PLA2G4B, KCNIP2, KCTD16, KDM7A, KISS1R, KLHL24, KLHL28, KLK12, KLK13, KLK5, KLRD1, LEMD1, LIN7B, LIPJ, LONRF1, LRP4, MAPK12, MAPK3, MESP1, MIMS1, MKRN1, MPP3, MSANTD3-TMEFF1, MT1X, MUC5B, MYZAP, N4BP2L1, NFKBIL1, NRCAM, NUP58, OR52N4, OSGIN2, PCOLCE2, PGM3, PHF3, PIGA, PIGL, PJA2, PLAG1, PLEKHH2, PNISR, PPARG, PPL, PPP1R3C, PPTC7, PRELID2, PTHLH, RASA2, RBAK-RBAKDN, REM2, RNASE7, RNF38, RRAGD, RSRP1, SAXO3, SBSN, SDCBP2, SEC61G, SERINC1, SH2D5, SH3GL1, SLC16A1, SLC2A3, SLC2A4, SLC3A2, SLC5A2, SLC9B1, SMN2, SNURF, SPINK1, SPIRE1, SPNS2, SPRR1B, STAC2, STK24, TAF1D, TAS2R5, TBC1D26, TCP10L, TCP11L2, TGDS, THSD7A, TMED7-TICAM2, TMEM38B, TMEM39A, TMEM91, TMOD4, TSC22D3, TSLP, TVP23B, UNC5CL, VEGFD, YIPF2, ZBED6, ZBTB41, ZNF25, ZNF331, ZNF750

Column: ALL-81-3554-s001.xlsx-Excel_Table_S4-Unnamed_1
Genes (397): ACTB, ACTG1, ADM, ADSS1, AGBL4, AKAP12, AKAP17A, ALDH6A1, ALDOA, ALDOC, ANGPTL4, ANKRD37, AQP4, AQP5, AREG, ARG2, ARHGAP30, ARID3A, ARID3B, ARL5B, ARRDC2, ARTN, ATF3, AURKC, AVPI1, BHLHA15, BHLHE40, BPIFA2, C17orf107, C5AR2, CA12, CA9, CBARP, CBLC, CBX4, CCDC9, CCN1, CCNG2, CCNY, CD177, CD300A, CD55, CD68, CDK18, CDKN1B, CDKN1C, CDKN2D, CEACAM5, CGB7, CHD2, CHST1, CHST2, CLDN3, CLDN4, CLK3, CLMB, CNN3, CPA4, CREG2, CRKL, CRYBG2, CSNK2A3, CSRNP1, CXCL8, CYP1A1, CYP1B1, CYP26B1, DAPK3, DBP, DCAKD, DCUN1D3, DDIT3, DDIT4, DHDH, DHRS3, DKK4, DLG4, DNAJB9, DOCK3, DUSP1, DUSP5, DUSP8, ECM1, EDN2, EEF1A2, EFNA1, EFNA3, EGLN3, EHD2, EIF4EBP1, ENO2, ENTPD8, ERN1, ERO1A, ERRFI1, ETNK2, ETS2, FA2H, FAM114A1, FAM131C, FAM193B, FAM209B, FAM229A, FBXL16, FEM1C, FGF17, FGFR1, FGR, FLT1, FNDC4, FOS, FOSB, FOXJ3, FRZB, FSTL3, FTL, FXYD6, G0S2, GAB2, GAD1, GADD45A, GADD45B, GALNT3, GCOM1, GDF15, GET1-SH3BGR, GFPT1, GJC2, GOLGA2, GPR173, GPSM1, GPT, GRAMD1A, GRB10, GRB7, GRHL3, GTF2IRD1, GTPBP2, H1-0, HCAR3, HCFC1R1, HECA, HEPHL1, HERC3, HERPUD1, HILPDA, HK2, HKDC1, HLA-G, HMGB2, HMOX1, HSD11B1, HSPA1A, HSPA1B, HSPA5, ICAM5, IER3, IFRD1, IGFBP3, IL1A, IL1B, IL1R2, IL1RN, IL24, IL36G, INSIG1, IRS2, ITGB3, ITPRIP, JMJD6, JPH2, JUN, JUND, KCMF1, KDELR3, KDM3A, KIAA0513, KISS1, KLF15, KLF6, KLF7, KLK10, KRT16, KRT17, KRT86, KYAT1, LAMB3, LATS2, LDHA, LEPR, LMAN1, LPCAT1, LRRC8A, MAFF, MAFG, MAP3K9, MAPK8IP3, MICA, MINDY2, MKNK2, MNT, MREG, MT1E, MT1F, MT1G, MT1H, MT1M, MT2A, MTMR11, MUC13, MXD1, MXI1, MYADM, MYEOV, N4BP3, NAA80, NAB2, NACAD, NDEL1, NDRG1, NDRG4, NECTIN4, NEURL1B, NFIL3, NIPAL4, NOD2, NOTUM, NPC1, NPIPB8, NPR3, NR1D1, NR4A1, NRTN, NUPR1, NXPH4, NYAP1, OSER1, OVOL1, P4HA1, PADI1, PAG1, PANX2, PC, PDE4C, PDGFB, PDK1, PER1, PER3, PFKFB4, PGF, PHF1, PHLDB2, PHYHIP, PIM1, PIM3, PIP5K1A, PLA2G4B, PLAT, PLAU, PLAUR, PLEKHM1, PLEKHO1, POFUT4, PORCN, PPFIA4, PPP1R15A, PPP1R15B, PPP1R18, PPP1R2B, PRDM1, PROSER2, PRR36, PRRT2, PRSS22, PRSS3, PRSS8, PTGS2, PTPRR, PVR, QPCTL, RAB11FIP5, RAB33B, RAB3A, RAB8B, RAET1G, RAP1GAP, RAPSN, RASSF1, RASSF7, RBM15, RBM44, RGL3, RHBDF1, RIOK3, RNASE4, RND3, RNF169, RNF222, RNF39, RNMT, RORA, S100P, S1PR4, SAMD4A, SCML1, SCNN1G, SEC23A, SEC24A, SEC24D, SEMA3B, SEMA4G, SEMA7A, SESN2, SETD5, SH2B2, SH2D3A, SH3BP1, SH3BP2, SH3TC1, SIAH2, SIK1, SIRPB2, SLAMF9, SLC16A14, SLC16A3, SLC17A9, SLC25A25, SLC26A6, SLC28A1, SLC2A1, SLC6A8, SLC7A5, SLCO4A1, SLFN11, SMCO2, SNX33, SOWAHA, SPRR1A, SRRM1, SRSF4, ST3GAL4, STARD4, STBD1, STC2, STX1A, SYT11, TANC2, TBC1D3B, TBX19, TENT5B, TESC, TESK2, TFCP2L1, TFF1, TGM1, TGM5, THEMIS2, TIMP3, TINAGL1, TIPARP, TLCD5, TMEM225B, TMEM263, TMEM265, TMEM81, TNFRSF12A, TNFSF9, TRIB3, TRIM16, TRIP10, TSC22D2, TUFT1, UAP1L1, UBC, ULK1, UPP1, VASN, VAT1, VEGFA, VPS37D, WASF2, WDR45B, WDR86, WEE1, WFDC5, WSB1, YOD1, ZBTB43, ZBTB5, ZFP36, ZFP36L1, ZNF385A, ZNF395, ZNF460, ZNF483, ZNF581, ZNF841

Column: ALL-81-3554-s001.xlsx-Excel_Table_S4-Unnamed_2
Genes (95): ACADVL, ADM2, ALOX12, ALOX15B, APOL2, AQP3, ASS1, B4GALNT2, BMP2, BNIP5, BRWD3, C4orf54, CCL5, CIST1, CLCNKB, CLIP2, CPNE1, CSF2, CSNK1E, CXCL11, DENND3, EDN1, ESPL1, FAM153A, FAM177B, FAM219A, FLNB, FOSL1, FOXA3, FSCN1, GABBR1, GJB3, GLIS2, GRAMD1B, HBEGF, HIF3A, HMBOX1, IL33R, ISG20, ITPR3, KCND1, KCTD11, KIF21B, KIFC3, KLRF1, LOC128031837, NFE2, NKAIN1, NOXRED1, OXSR1, P3H2, PCBP3, PLEKHG6, POLR3D, POU2F3, PPM1J, PRSS53, PSD2, PTAFR, RASA4B, RASD2, RELT, RFLNA, RHOF, RND1, RNF112, RNF24, RRAS, RTN4R, RUNDC3A, SEMA4B, SGK2, SMIM38, SNTA1, SPDEF, SPRED3, SRSF12, SYNGR3, TBC1D3L, TBX6, TEF, TICAM1, TMEM92, TNNT1, TNS1, TNS4, TRPV3, TRPV4, TTYH2, UBAP1, ZBED2, ZDHHC18, ZNF496, ZNF805, ZNF853

Column: ALL-81-3554-s001.xlsx-Excel_Table_S4-Unnamed_3
Genes (358): ABCA4, ACTA2, ACTL10, ACTR5, ADAM12, ADAMTS15, ADAMTSL3, ADCK1, ADISSP, ADPRH, AGMAT, AIM2, ANK1, ANKRD31, ANKRD33B, ANKRD53, ANXA2R, APC, ARHGAP26, ARHGAP31, ARHGDIB, ARMC5, ARMC6, ARRB1, ARSG, ATAD3C, ATP10A, B3GALNT1, B3GALT6, B9D2, BDNF, BEND3, BICC1, BMF, BNC2, C10orf143, C10orf95, C13orf46, C14orf132, C1orf216, C1orf74, CACNA2D4, CADPS2, CARD6, CCDC142, CCDC178, CCDC184, CCDC81, CCDC85A, CCDC86, CCL22, CD226, CD83, CDC25A, CDH23, CDHR1, CDIN1, CDKL1, CEBPA, CEP78, CFAP107, CFAP184, CFAP58, CH25H, CHAF1A, CHD9NB, CHRNA7, CHST9, CIMIP5, CIP2A, CNTD1, COL5A2, CPPED1, CPSF3, CRACD, CRTC1, CSRNP3, CYGB, CYP2J2, DGCR8, DHFR2, DISC1, DNAAF19, DNAAF2, DNAAF8, DNAJC11, DNAJC30, DOC2B, DOK3, DOLK, DPYSL2, DRC2, DRC5, DUOXA2, DYDC1, EEIG2, ELAC1, ELN, EMILIN2, EPHA4, ERG, FAAP24, FAM171B, FAM181A, FAM186B, FBXO10, FGD3, FGF9, FILIP1L, FKRP, FMN1, FNDC10, FOXI3, FOXRED2, FRAT1, FRMD4A, FSTL4, FUT2, FUT4, GALNT4, GARIN5A, GINS3, GINS4, GLRX2, GNPNAT1, GP6, GPER1, GPRASP3, GPRIN1, GPX2, GRAP, GRK4, H2BC6, H4C8, HEPACAM2, HHATL, HMCN1, HNF1B, HOGA1, HSD17B3, HYAL3, IFIT3, IGFBPL1, IQCC, KCNC3, KCNE1, KCNE3, KCNK5, KHK, KIRREL3, KLHL41, LBHD1, LCMT2, LGR6, LIAT1, LIPT2, LMO2, LMOD1, LOXL1, LRP3, LRRC26, LRRC74BNL, LRRIQ4, LRTOMT, LTO1, LYPD1, LYRM2, LYSMD4, MAGI2, MANEAL, MAP10, MARCHF3, MAT2A, MBLAC1, MCAM, MCAT, MCOLN1, MCOLN3, MECOM, MEIG1, METTL1, MFSD6L, MON1A, MPV17L, MRPL16, MTBP, MTERF3, MTG1, MVB12B, MYLK, NALF2, NANOS1, NBPF3, NCAM1, NDN, NEK8, NEU4, NEURL3, NFAM1, NFATC2, NGB, NHLRC1, NICN1, NKX3-1, NOL9, NPIPA5, NUDT11, NUDT4B, NUDT6, NUTM2B, NUTM2D, NUTM2E, ODAD3, P2RY11, PALM2AKAP2, PAPLN, PBX1, PCDH7, PCDHB1, PCMTD2, PCSK9, PDE7B, PDE8B, PEX11G, PHETA1, PIGM, PIK3R3, PIPOX, PLA2G3, PLA2G4F, PLEKHD1, PLEKHG7, PLPP6, PLXNA2, PNLDC1, PODXL2, POLA1, POLR1G, POLR3H, POP1, PPAN, PPP1R16B, PRDM11, PRICKLE1, PRKG1, PRR18, PSORS1C1, PTCH2, PTGER2, PTPRG, PUS1, PYGO1, QRICH2, QTRT2, R3HDM1, RAB19, RAB37, RAB3B, RAD51D, RASL11A, RASSF4, RASSF9, REEP1, RIGI, RIMS2, RNF224, RNF228, RPP25, RPS6KL1, RSPH4A, RTN4IP1, RTN4RL1, SALL2, SAMD9, SAYSD1, SERPINA5, SFXN5, SGK1, SH3RF3, SHISA2, SIX2, SKIDA1, SLC26A2, SLC2A8, SLC2A9, SLC38A7, SLC5A6, SLC68A1, SMAD6, SMIM10L2B, SMIM35, SMO, SPATA33, SPHK2, SPMIP4, SPOCK2, SPTLC3, STXBP6, SV2C, SYNC, SYT16, TAF6L, TCF24, TCTA, TEDC2, TGFBI, TIGD4, TIMM23B, TIMP4, TLR1, TMEM177, TMEM213, TMEM220, TMEM70, TMIE, TOE1, TONSL, TOX3, TP53AIP1, TRERF1, TRIM61, TRMT61B, TSACC, TSPAN11, TSPYL5, TUBAL3, UBIAD1, UCK2, UCP3, UHRF1, VANGL1, VMAC, WDR77, WNT10A, YY2, ZBED3, ZC3H4, ZC3HC1, ZFHX2, ZFP3, ZFP69B, ZNF425, ZNF470, ZNF471, ZNF488, ZNF512B, ZNF517, ZNF552, ZNF620, ZNF648, ZNF689, ZNF718, ZNF793, ZNF860, ZNF892, ZSCAN1, ZSCAN5A, ZSWIM5

Column: ALL-81-3554-s001.xlsx-Excel_Table_S4-Unnamed_4
Genes (536): ABCC4, ABCD2, ACOX2, ACP3, ACSM3, ADGRL3, ADH1C, ADH6, ADI1, ADTRP, AFG2A, AGT, ALG1, ALKBH8, AMIGO1, AMTN, ANGPT1, ANKH, ANKK1, ANKRD28, AP5M1, APBA1, APELA, APOBEC4, ARHGAP28, ASAH2B, ASCL2, ASCL3, ATF5, ATP10B, ATP13A5, ATP8A1, ATPSCKMT, AVIL, AXIN2, B3GALT9, BAALC, BBOF1, BBOX1, BBS12, BCDIN3D, BCL11A, BCL11B, BMP3, BOP1, BRCC3, C16orf54, C1orf53, C2CD4A, C8orf48, CA8, CAB39L, CABLES1, CACNA2D1, CALD1, CALML3, CAPN13, CAVIN3, CCDC112, CCDC169, CCDC18, CCDC200, CCDC3, CCDC89, CCL2, CCNE2, CD36, CDC7, CDCA7, CDH6, CDYL2, CELF2, CENPO, CEP15, CFAP206, CFAP97D2, CFTR, CHAC2, CHI3L2, CHP2, CHST10, CHST4, CIITA, CLCA2, CLDN22, CMSS1, CNTF, CNTN1, CNTN5, CNTNAP2, CNTNAP3, COA7, COL24A1, COLQ, COQ2, COQ8A, CORO2B, CRISPLD1, CROT, CRPPA, CRYM, CSF1, CTPS1, CTSC, CXCL14, CYP2A13, CYP2B6, CYP2F1, CYP4X1, CYP7B1, CYSLTR1, DACH1, DACT2, DAPL1, DCAF4, DCBLD2, DDIT4L, DDX10, DEPDC7, DEPTOR, DHFR, DHODH, DHX37, DIS3L, DLK2, DNAAF10, DNAJA1, DSCC1, DSEL, DTD2, DUS4L-BCAP29, DYNLT4, EEF2KMT, EGFL6, ELP6, EML5, ENC1, ENOX1, EPPIN, EPPIN-WFDC6, ERCC6L, ERMN, ERP27, EVA1A, EXO5, EXOG, EYS, F5, FAIM, FAIM2, FAM107A, FAM111B, FAM13C, FAM20A, FAM221B, FAM53A, FANCB, FANCM, FASTKD1, FAT4, FBXO5, FBXO9, FGF1, FHOD3, FIBIN, FIGNL1, FIRRM, FJX1, FLRT2, FMO1, FOXI1, FSIP1, FXN, FZD2, GAS1, GAS7, GASK1B, GEMIN5, GEN1, GHR, GINS1, GJB1, GJB7, GLMN, GLT8D2, GLYATL2, GMNC, GPR135, GPR39, GTF3C6, GUCY1A1, H2BC18, H3C6, H4C14, HEATR3, HECW2, HELLS, HEMK2, HENMT1, HERC6, HEYL, HGH1, HLF, HPF1, HPGD, HSD17B10, HSPA8, HUNK, HYLS1, ID3, ID4, IFFO1, IFT70A, IFT70B, IKBKE, IL19, IL33, ING3, INKA1, IRAG2, ITGA4, ITGAL, ITPRIPL1, JPH3, KBTBD8, KCNAB2, KCNB1, KCNJ15, KCNJ16, KCNJ2, KCNJ5, KCNK15, KCNMA1, KCNMB3, KCNRG, KDM8, KIF20A, KITLG, KLHDC7A, KLLN, KMO, LANCL2, LEF1, LFNG, LGI1, LGR5, LIMD2, LMNB1, LRIG3, LRP12, LRRC17, LRRN1, LRRN3, LTV1, MAK16, MANSC1, MAP2K6, MARS2, MCM3, MEP1A, METAP1D, MFAP3L, MFAP4, MGAM, MISO1, MITF, MKKS, MMACHC, MMP12, MMP13, MMP24, MMP7, MPPED2, MRAP2, MRAS, MRM1, MROH9, MRPS11, MRTFB, MRTO4, MSANTD4, MTARC1, MTMR7, MTNR1A, MUC12, MXRA5, MYCT1, MYLK3, NAALADL2, NAGPA, NCAPH, NCBP2L, NCKAP5, NCOA5, NDP, NDUFAF4, NECAB1, NETO2, NLGN4Y, NME1, NOL11, NOL12, NOP16, NOP2, NOS2, NOX1, NOX4, NREP, NRP1, NRXN1, NUFIP1, NUP35, ODAM, OLFML3, OMD, OMG, PAK1IP1, PARP9, PARPBP, PAX7, PCDH19, PCDH9, PCDHB16, PDE11A, PDE1A, PDGFD, PDSS1, PFAS, PGBD2, PHACTR3, PIGW, PIK3R1, PINX1, PIP, PKD2, PKMYT1, PLA2G10, PLEKHS1, PLXDC2, POGLUT1, POLQ, POLR1A, POLR1F, POLR3B, POP5, PPARGC1B, PPIL1, PPP1R10, PRKACB, PRKAR1B, PRKAR2B, PRMT6, PSAT1, PSMG1, PSTK, PTGFR, PTPRZ1, PUS7, QDPR, RAB7B, RANBP17, RASSF10, RBM45, RCBTB2, RERG, RGS4, RIBC2, RIMS1, RIOX1, RMDN2, RNF125, RNF17, RNLS, RPP40, RRP15, RRS1, SAC3D1, SACS, SAMD15, SAMD9L, SATB2, SAXO2, SCARF2, SCN2B, SCN9A, SCYL3, SDC3, SDR16C5, SDSL, SELL, SELP, SEMA3A, SEMA3D, SERTAD4, SESN3, SETMAR, SFPQ, SHISA9, SHOC1, SIAH3, SKA3, SLC15A2, SLC16A9, SLC1A3, SLC25A12, SLC25A13, SLC26A4, SLC27A2, SLC35B4, SLC38A4, SLC43A2, SLC46A3, SLC9A2, SLC9A4, SLCO4C1, SLITRK6, SMIM10L1, SNAI2, SNCA, SOBP, SORD, SOSTDC1, SOX2, SOX21, SPAG5, SPDL1, SPRY3, SRM, SRSF1, ST8SIA1, STAMBPL1, STATH, STEAP3, STIMATE, SUGCT, SULT1B1, SULT1E1, SYBU, SYNPO2, TACR1, TAF9B, TANGO6, TBXAS1, TCF4, TFRC, THOC1, TIGAR, TIMM10, TLL1, TLR4, TMCO5A, TMEM140, TMEM150C, TMEM201, TMEM212, TMEM237, TMSB4Y, TNFRSF11B, TNFSF10, TNIP3, TNNI2, TOR3A, TP53I3, TREM2, TRHDE, TRIM62, TRMT6, TSEN15, TSEN2, TSPAN12, TSPAN8, TTC27, TTPAL, TUBA1A, TUBB4B, TUSC1, TWNK, TYMS, UBASH3B, UBXN10, UFSP1, UGT2A2, URB2, USP51, UTP20, VAV3, VEPH1, VPS50, VSIG10L2, VTCN1, WDR35, WDR4, WNT5B, WRN, XKRX, XRCC2, ZBED5, ZBED8, ZDHHC14, ZFP37, ZFP41, ZFY, ZKSCAN2, ZNF112, ZNF135, ZNF180, ZNF225, ZNF233, ZNF235, ZNF268, ZNF280B, ZNF283, ZNF30, ZNF33B, ZNF35, ZNF37A, ZNF485, ZNF491, ZNF582, ZNF594, ZNF605, ZNF618, ZNF638, ZNF66, ZNF75A, ZNF780B, ZNF782, ZNF786, ZNF789, ZNF81, ZNRF3, ZRANB3, ZSCAN31, ZSCAN4, ZWILCH, ZWINT

Column: ALL-81-3554-s001.xlsx-Excel_Table_S4-Unnamed_5
Genes (228): ABCB5, ABCC2, ABO, ACTRT3, ADAT2, ADGRV1, AGA, AGPS, ALG8, ALX1, ANKRD1, ANKRD22, AOX1, ARL6, ASTE1, ATG4C, ATP6V1B1, ATP8B4, BCAT1, BCLAF1, BEND6, BLM, BMP6, BOLA3, BRMS1L, BST1, C1QTNF3, C3orf62, C5orf63, CATSPERT, CBR3, CCDC121, CCDC152, CCL17, CDC45, CDC5L, CENPF, CENPI, CFAP126, CHADL, CHEK1, CHORDC1, CHUK, CLNK, COL6A3, COL8A1, COMMD9, COQ3, CPT1C, CYCS, CYP26A1, CYYR1, DCN, DDX1, DGKB, DHX29, DIAPH3, DLGAP5, DNAI3, DTL, E2F7, ECHDC1, EIF2B3, EMILIN1, ENTPD3, ERCC8, ESCO2, ESD, ETFRF1, EXOSC5, EXOSC9, EXTL2, FAM185A, FAP, FBN1, FBN2, FLRT3, FMO3, FMO4, FSD1L, FSIP2, GATA3, GDAP1, GMNN, GPAM, GPR143, GPR85, GSTA4, H2AC6, H2BC8, H4C15, HIBCH, HYCC1, ICAM4, IFT88, IL12A, INTS12, JAM3, KIF20B, KIN, KLB, KLHL13, KNSTRN, KRABD1, LDHC, LHFPL1, LINGO2, LY6G5C, LYLDT1, MAFB, MAP1A, MARCHF4, MCIDAS, MICU2, MMP3, MRPL15, MRPL20, MRPL48, MTNAP1, MYBL2, NAPEPLD, NCAM2, NCAPG, NDC1, NDUFAF8, NIP7, NKAPL, NKX1-2, NSL1, NUDT7, NUP107, NUP42, ORC5, OSR1, PAPPA, PAQR6, PCNA, PDGFRA, PDHB, PHF14, PIK3C3, PLCL2, PLRG1, PMS1, POC1B-GALNT4, PODNL1, PON2, POP4, PRKCA, PRKD1, PRKG2, PTPRQ, PWP1, RAB38, RFC3, RFX8, RGS2, RNFT1, RPGR, RUMY4, RWDD2B, SAPCD1, SCFD2, SCO1, SELENOP, SFTPD, SHCBP1, SHLD1, SIRAL1, SLC26A7, SLC38A9, SLC6A15, SLCO2A1, SLFN12, SLFN12L, SNCAIP, SNX10, SOX5, SPTSSB, SRGN, STK31, TAF4B, TAS2R14, TASOR, TBC1D31, TBCEL, TCN1, TG, TMC1, TMEM14A, TMEM178B, TMEM200C, TMEM97, TPM1, TRMT9B, TYW2, TYW3, UBD, UBLCP1, UEVLD, UGT8, USP13, UTP14A, VPS45, VSNL1, WASHC3, WASHC5, WDR12, WDR3, YAE1, ZNF189, ZNF215, ZNF239, ZNF257, ZNF300, ZNF302, ZNF345, ZNF354C, ZNF367, ZNF416, ZNF480, ZNF502, ZNF546, ZNF559, ZNF709, ZNF771, ZNF780A, ZNF879

Column: ALL-81-3554-s001.xlsx-Excel_Table_S4-Unnamed_8
Genes (83): ADM, AKAP12, AKAP17A, ANGPTL4, ANKRD37, ARG2, ARHGAP30, AVPI1, BHLHA15, C5AR2, CBARP, CD55, CDKN1C, CHST1, CXCL8, CYP1A1, CYP26B1, DDIT3, DKK4, DUSP5, EDN2, ENO2, ENTPD8, ERRFI1, FAM131C, FAM209B, FGF17, FGFR1, FGR, FOSB, FRZB, GADD45B, GJC2, HEPHL1, HILPDA, HK2, HMOX1, HSD11B1, IGFBP3, IL1A, IL1R2, IL24, ITGB3, JPH2, KISS1, KLF15, KRT17, KRT86, MKNK2, MT1G, MT1H, MT1M, NACAD, NDRG1, NOTUM, NPIPB8, NR4A1, NYAP1, PLAT, PORCN, RAB3A, RAPSN, RBM44, RNF222, S100P, S1PR4, SCNN1G, SEMA3B, SEMA7A, SIRPB2, SLAMF9, SLC2A1, SLCO4A1, ST3GAL4, SYT11, TBC1D3B, TESC, TFF1, TGM1, TGM5, TRIB3, UPP1, VEGFA

Column: ALL-81-3554-s001.xlsx-Excel_Table_S4-Unnamed_9
Genes (118): ABCC4, ADGRL3, ADH1C, ANKH, APBA1, APELA, APOBEC4, ASCL3, ATP13A5, BAALC, BBOX1, BCL11B, C2CD4A, CA8, CACNA2D1, CCDC18, CCDC3, CCDC89, CCL2, CD36, CDCA7, CHI3L2, CHST10, CLDN22, CORO2B, CXCL14, CYP7B1, DACH1, DAPL1, DDIT4L, DEPDC7, EGFL6, ENOX1, ERMN, EYS, FAM111B, FAM13C, FAM20A, FAM221B, FAT4, FGF1, FIBIN, FLRT2, FMO1, FZD2, GJB1, GLT8D2, GLYATL2, HECW2, HEYL, HSPA8, IL19, IL33, IRAG2, ITGA4, JPH3, KBTBD8, KCNJ5, KLLN, KMO, LANCL2, LGR5, LRRC17, LRRN3, MAP2K6, MFAP3L, MFAP4, MROH9, MTMR7, MTNR1A, MXRA5, NCBP2L, NDP, NECAB1, NOS2, NOX1, NOX4, NRP1, NRXN1, OLFML3, OMD, OMG, PCDH19, PCDH9, PCDHB16, PDE11A, PDE1A, PDGFD, PKMYT1, PTGFR, PTPRZ1, RAB7B, RGS4, RNF125, RNF17, SCN2B, SCN9A, SDC3, SELL, SELP, SEMA3D, SERTAD4, SHISA9, SLC26A4, SOSTDC1, STATH, SULT1E1, TACR1, TLL1, TNFRSF11B, TNFSF10, TNIP3, TREM2, TRHDE, UGT2A2, VAV3, VEPH1, ZNF280B

Column: ALL-81-3554-s001.xlsx-Excel_Table_S8-Table_S8_Overlaps_between_DEGs_and_modules_with_significant_association_with_treatments
Genes (30): ADSS1, AQP5, ARTN, CDKN2D, CLDN3, EHD2, FSCN1, GLIS2, GPT, HCFC1R1, HMOX1, KLF15, NRTN, NXPH4, PANX2, PC, PPM1J, RASSF7, RRAS, RTN4R, SEMA4B, SLC16A3, SLC7A5, SPDEF, TBX6, TENT5B, TRPV4, VPS37D, ZNF581, ZNF853

Column: ALL-81-3554-s001.xlsx-Excel_Table_S8-Unnamed_6
Genes (9): BOP1, CAVIN3, CHADL, CNTNAP3, DYNLT4, FJX1, HELLS, TMEM201, TUSC1

Column: ALL-81-3554-s001.xlsx-Excel_Table_S8-Unnamed_10
Genes (10): ARF4, CREBRF, DCP2, GALNT3, KLHL28, LONRF1, NUP58, PGM3, PNISR, RORA

Column: ALL-81-3554-s001.xlsx-Excel_Table_S8-Unnamed_12
Genes (7): CCNB1IP1, EIF2A, FAM162A, HNRNPC, LEMD1, S100P, TGDS

Column: ALL-81-3554-s001.xlsx-Excel_Table_S8-Unnamed_13
Genes (23): ACBD3, AQP4, ARL5B, CCNL1, DCDC1, FEM1C, GFPT1, KDM3A, KDM7A, KLHL24, LMAN1, MINDY2, MXI1, PHF3, PJA2, PPTC7, RAB8B, RNMT, SLFN11, STARD4, TCP11L2, YOD1, ZBTB43

Column: ALL-81-3554-s001.xlsx-Excel_Table_S8-Unnamed_15
Genes (8): ALDOC, GCAT, MAPK3, NAA80, NFKBIL1, NXPH4, RASSF7, YIPF2

Column: ALL-81-3554-s001.xlsx-Excel_Table_S8-Unnamed_18
Genes (6): BBOF1, CFAP206, FAIM, MROH9, POLQ, ZNF33B
